Paper: PMC3999908
Gene lists read by software from the paper's tables and supplementary files (Rummagene). Names were converted to human gene symbols, whatever the organism studied; row order is not kept.

Column: 1472-6882-14-104.pdf-6-Symbol
Genes (29): LST1, GALR2, OR4X1, CLEC7A, SLC7A9, OR7C2, KRTAP10-9, TPD52L1, GPR25, CD163, NKX6-2, COX6A2, TAC4, ACTL7B, OR5C1, LOC441239, MRGPRF, SNORC, MPO, CASR, CDHR5, DDI1, ADAP2, GALNT16, CCL23, C1orf167, AIPL1, TMEM40, TREM2

Column: 1472-6882-14-104.pdf-7-C8B
Genes (6): DOK5, FHL5, CSN1S1, EN2, KIAA0825, ALPK3

Column: 1472-6882-14-104.pdf-9-Symbol
Genes (31): CASR, CD163, MRGPRF, AIPL1, MPO, GALNT16, TAC4, LOC441239, SLC7A9, EN2, OR7C2, GALR2, TREM2, DDI1, CCL23, CLEC7A, GPR25, ADAP2, KRTAP10-9, C8B, ACTL7B, CDHR5, LST1, NKX6-2, TMEM40, C1orf167, TPD52L1, OR4X1, SNORC, OR5C1, COX6A2
